Source: Rummagene, which extracts columns of genes from supplementary tables. Genes are given as human symbols even where the study used another organism, and not in the table's order.

Genes (22): CTNNB1 TP53 ERBB4 PIK3CA NRAS STK11 MET ALK AKT1 FGFR1 FGFR2 FBXW7 DDR2 EGFR ERBB2 SMAD4 KRAS NOTCH1 FGFR3 MAP2K1 PTEN BRAF
Column: DataSheet_1.docx-0-Gene
Caption: a DNA Next Generation Sequencing (NGS) panel (Ion Torrent, ThermoFisher) targeting 22 genes ( **Supplementary Table 1**)  Click here for additional data file

Genes (25): FGFR1 ERBB2 HRAS TP53 MET KIT SMAD4 PTEN NOTCH1 FGFR3 AKT1 STK11 ALK NRAS FGFR2 ERBB4 CTNNB1 EGFR PIK3CA KRAS DDR2 BRAF MAP2K1 PDGFRA FBXW7
Column: DataSheet_1.docx-1-Gene
Caption: a DNA Next Generation Sequencing (NGS) panel (Ion Torrent, ThermoFisher) targeting 22 genes ( **Supplementary Table 1**)  Click here for additional data file

Paper: PMC9677532
